Gene lists read by software from the paper's tables and supplementary files (Rummagene). Names were converted to human gene symbols, whatever the organism studied; row order is not kept.

Genes (67): MRPS6 CDH11 KEAP1 IFI30 STAT1 PIM1 TNRC6B PAIP2 TNRC6C JAK3 IL4R NFATC1 MRPS16 STAT6 MRPS18A IL13 KIF13B JAK1 ERP44 HSD17B3 PAIP1 IL4 STAT3 GPR160 ALG11 STAT5A LRP3 MRPS2 RXYLT1 TBX22 IL2RB JAK2 IL2RG MRPS10 AGO3 STAT5B EIF4G1 PABPC1 DNMBP LONRF1 PCDHB16 NEU1 MAFF MGST2 ZDHHC3 SEMA6D NFE2L2 TARBP2 MARVELD1 APH1A MRPS5 SERPINH1 NFE2 IL13RA1 PTPN11 EIF4E DICER1 TNRC6A AGO2 IRS1 LRRTM2 ADAP1 SETBP1 AGO1 PAN3 AGO4 SOCS5
Column: Table_3.XLS-3_1_67_Proteins_Symbols_IDs-Unnamed_2
Caption: significantly more nodes than expected, no matter which confidence threshold was applied (Supplementary Tables **3.1**)  Click here for additional data file

Genes (56): PABPC1 PIM1 NFE2L2 AGO3 ZDHHC3 ERP44 MRPS18A PAN3 LONRF1 PAIP2 TNRC6C MRPS16 IL2RB KIF13B JAK2 SERPINH1 SEMA6D MRPS2 IL13RA1 SOCS5 MRPS10 KEAP1 PTPN11 JAK3 STAT5B EIF4G1 AGO2 SETBP1 MAFF EIF4E STAT6 MRPS5 AGO1 IL4 IFI30 NFE2 STAT3 MARVELD1 NFATC1 TARBP2 ALG11 IL2RG ADAP1 IL13 AGO4 TNRC6A STAT1 MRPS6 DICER1 CDH11 PAIP1 STAT5A JAK1 IL4R IRS1 TNRC6B
Column: Table_3.XLS-3_2_67_Proteins_Network_Stats-Unnamed_1
Caption: significantly more nodes than expected, no matter which confidence threshold was applied (Supplementary Tables **3.1**)  Click here for additional data file

Genes (11): RXYLT1 TBX22 PCDHB16 LRRTM2 HSD17B3 APH1A NEU1 MGST2 GPR160 LRP3 DNMBP
Column: Table_3.XLS-3_2_67_Proteins_Network_Stats-Unnamed_6
Caption: significantly more nodes than expected, no matter which confidence threshold was applied (Supplementary Tables **3.1**)  Click here for additional data file

Genes (40): HSD17B3 PTPRQ ADAP1 CDH4 MARVELD1 SEMA6D ZDHHC3 MGST2 MYH13 DCDC2 NEU1 BACE2 MYH8 DNMBP LRRTM2 FOXL1 GABRE CDH11 MSN MAFF LRP3 ALG11 NR4A2 ERP44 PHOX2B GPR160 RXYLT1 MRPS6 LONRF1 SETBP1 PIM1 IL4R APH1A PCDHB16 SERPINH1 SEBOX TBX22 TNRC6C TMEM200A IFI30
Column: fncel-11-00212.nxml--Symbol
Caption: Table **2**  Target gene expression levels (RT-qPCR) in SH-SY5Y cells overexpressing human FOXP2 relative to cells overexpressing non-human primate FOXP2SymbolBACE2DCDC2CDH4FOXL1GABREMSNMYH8MYH13NURR1PHOX2BPTPRQSEBOXTMEM200A

Genes (40): TNRC6B AGO3 MRPS5 KEAP1 JAK1 IL2RG EIF4G1 JAK3 STAT5B STAT6 PABPC1 IL4 IL13 PAIP1 AGO2 MRPS16 TNRC6A EIF4E KIF13B STAT5A SOCS5 TARBP2 RHOA IL13RA1 MRPS10 CFTR NFE2L2 JAK2 MRPS2 EZR NFATC1 AGO4 PAN3 AGO1 ROCK1 DICER1 LRRK2 NHERF1 HSP90AA1 STAT3
Column: fncel-11-00212.nxml--Symbol_1; Table_2.XLS-2_4_40_Interactors_Added-Unnamed_1

Genes (13): GABRE MYH8 BACE2 SEBOX FOXL1 TMEM200A CDH4 DCDC2 NR4A2 PHOX2B MSN PTPRQ MYH13
Column: fncel-11-00212.nxml--Unnamed_0; Table_2.XLS-2_2_13_New_Genes_RNA-seq-Unnamed_1; Table_2.XLS-2_3_13_New_Genes_Motifs-Unnamed_1; Table_2.XLS-2_3_13_New_Genes_Motifs-Unnamed_2

Genes (14): SEBOX CDH4 GAPDH MSN MYH8 FOXL1 GABRE NR4A2 BACE2 DCDC2 TMEM200A PTPRQ PHOX2B MYH13
Column: Table_1.XLS-Table_1_2_Primers-Unnamed_1
Caption: the marmoset. A detailed list of the branch-specific exchanges is given in Supplementary Table **1.1**  Click here for additional data file

Genes (122): SLC38A7 TGFBI PEDS1 PHC3 JAK1 CKB MAFK ARNT2 PKIG CCDC88A SEMA6D BACH1 CYB561D2 CASK GPR160 BAZ2B SERPINH1 PAQR3 WTIP ELOVL6 LRRTM2 ERP44 IL4R TRIM13 TMEM97 HECTD2 PELI1 LRBA H2BC9 GABRQ MGST2 TBC1D15 TBX22 ZNF43 HSD17B3 MAFF NAXE WNT5B LONRF1 KIF17 ENTPD7 GMIP YPEL5 DNAJC3 MAN1B1 PCDHB16 CRYBB3 CHRNA4 ALG11 ZRANB1 SLC4A2 TET3 TMEFF2 EFNB1 STT3B APH1A DNASE1L2 ATPSCKMT ABTB2 DNAJB5 VCL PDE7B CAPRIN2 MRPS6 NEU1 TNRC6C ZYG11A ACSF3 H2AC11 RXYLT1 TET2 ANKS3 PPP2R3A CDH11 DNMBP SLC4A8 MPDU1 SETBP1 EGR1 PDCD6IP DCLK1 ADAP1 ERGIC3 NR1D2 CHSY1 SERTAD4 PIM1 LRP3 MYH3 GATA3 ZDHHC3 UBE3A HYOU1 KIDINS220 SHPRH DAG1 SOD3 FBXO31 MARVELD1 CLCC1 CLIC3 RPS6KA6 RGS2 RFPL3 NIPSNAP2 GAD1 TMEM38B PLOD3 ATF7IP IFI30 AMOTL2 TMED10 RPL37 PLXNA1 UROD RCN2 GPLD1 RASGRP3 ELF1 MPO OXR1 CSDC2
Column: Table_2.XLS-2_1_27_Reprod_Genes_RNA-seq-Unnamed_1
Caption: As detailed in the legend of present Supplementary Table **2.1**  Click here for additional data file

Genes (80): PAIP1 MSN PHOX2B EIF4G1 FOXL1 NFATC1 MRPS10 AGO4 NFE2L2 JAK3 MARVELD1 IL13RA1 CDH11 SETBP1 ROCK1 ALG11 GABRE NHERF1 TNRC6B TNRC6A IL13 PIM1 KIF13B MRPS6 AGO2 RHOA IL2RG IL4 SERPINH1 JAK1 RXYLT1 HSD17B3 ZDHHC3 MYH13 LRRK2 PAN3 TMEM200A STAT6 PABPC1 MRPS16 EIF4E EZR JAK2 PCDHB16 TARBP2 HSP90AA1 TBX22 DCDC2 MRPS5 LRRTM2 SEMA6D ERP44 ADAP1 MGST2 IL4R LRP3 MRPS2 STAT5A TNRC6C IFI30 MAFF NEU1 STAT5B PTPRQ GPR160 CFTR APH1A AGO1 LONRF1 NR4A2 KEAP1 STAT3 MYH8 SOCS5 DICER1 BACE2 AGO3 DNMBP SEBOX CDH4
Column: Table_2.XLS-2_5_80_Proteins_Symbols_IDs-Unnamed_1
Caption: As detailed in the legend of present Supplementary Table **2.1**  Click here for additional data file

Genes (74): CDH11 PABPC1 KIF13B STAT5B DNMBP PAN3 BACE2 TARBP2 MAFF NFATC1 EIF4E CFTR FOXL1 PAIP1 AGO2 EIF4G1 MRPS10 IFI30 LRP3 MYH8 JAK2 LRRK2 PIM1 AGO1 IL4 MRPS2 SERPINH1 TNRC6C HSP90AA1 TNRC6A PTPRQ NHERF1 STAT5A SEBOX TBX22 IL4R IL13 ERP44 JAK3 STAT6 KEAP1 PHOX2B NR4A2 LONRF1 IL13RA1 ZDHHC3 SOCS5 ROCK1 ALG11 MARVELD1 TMEM200A DICER1 ADAP1 STAT3 MRPS5 APH1A MYH13 CDH4 GABRE LRRTM2 JAK1 TNRC6B SETBP1 NFE2L2 RHOA AGO3 DCDC2 AGO4 EZR MRPS16 IL2RG SEMA6D MRPS6 MSN
Column: Table_2.XLS-2_6_80_Proteins_Network_Stats-Unnamed_1
Caption: As detailed in the legend of present Supplementary Table **2.1**  Click here for additional data file

Genes (63): LRRTM2 SEBOX ERP44 AGO3 MRPS6 IL4 JAK1 CDH4 ROCK1 TNRC6B EIF4G1 SOCS5 NHERF1 MSN JAK2 MRPS16 KIF13B FOXL1 NFATC1 TNRC6A STAT6 ZDHHC3 TBX22 TARBP2 SETBP1 PAIP1 PABPC1 DICER1 NFE2L2 NR4A2 STAT3 JAK3 IL2RG MRPS5 MRPS10 SERPINH1 MRPS2 DCDC2 ALG11 PHOX2B TNRC6C MYH8 AGO1 IFI30 EIF4E PAN3 LONRF1 PIM1 SEMA6D LRRK2 MARVELD1 STAT5B HSP90AA1 STAT5A EZR IL13RA1 APH1A IL13 RHOA GABRE BACE2 AGO4 MAFF
Column: Table_2.XLS-2_7_80_Proteins_PPIs-Unnamed_1
Caption: As detailed in the legend of present Supplementary Table **2.1**  Click here for additional data file

Genes (60): PAN3 TARBP2 IL13RA1 IL4 MRPS16 MYH13 IL13 PIM1 AGO3 ERP44 CDH4 STAT3 MRPS5 PABPC1 SETBP1 LRRK2 JAK3 HSP90AA1 ADAP1 MRPS10 FOXL1 MYH8 STAT6 RHOA EIF4G1 MRPS2 TNRC6A STAT5A AGO1 KEAP1 EZR NFATC1 AGO4 SEMA6D CDH11 SOCS5 LRRTM2 ZDHHC3 TMEM200A MSN DICER1 NR4A2 NHERF1 DNMBP ROCK1 SERPINH1 PAIP1 IL2RG BACE2 JAK1 MAFF CFTR STAT5B JAK2 PTPRQ TNRC6C LRP3 PHOX2B AGO2 IL4R
Column: Table_2.XLS-2_7_80_Proteins_PPIs-Unnamed_2
Caption: As detailed in the legend of present Supplementary Table **2.1**  Click here for additional data file

Genes (59): MYH13 NHERF1 PAIP1 JAK3 ZDHHC3 IL13 GPR160 STAT3 CFTR CDH11 MGST2 APH1A STAT5A AGO1 MYH8 TNRC6A JAK2 MRPS5 FOXL1 NFE2L2 MRPS2 PAN3 CDH4 SERPINH1 PTPRQ LRRK2 MARVELD1 HSD17B3 ALG11 SETBP1 GABRE KIF13B NEU1 MAFF NR4A2 MRPS16 JAK1 RXYLT1 TMEM200A EIF4G1 LRRTM2 IL4R DICER1 SEMA6D ROCK1 MRPS6 STAT6 SOCS5 TARBP2 TNRC6C BACE2 NFATC1 LRP3 KEAP1 TBX22 IFI30 EZR DCDC2 ERP44
Column: Table_2.XLS-2_9_80_Proteins_Evolution-Unnamed_1
Caption: As detailed in the legend of present Supplementary Table **2.1**  Click here for additional data file

Paper: PMC5526973
